Paper: PMC13648205
Gene lists read by software from the paper's tables and supplementary files (Rummagene). Names were converted to human gene symbols, whatever the organism studied; row order is not kept.

Column: vdag250_supplementary_data.docx-0-Primer
Genes (9): ABCG2, CPOX, FECH, GAPDH, GFAP, HMOX1, PPOX, PROM1, SOX2
